Source: Rummagene, which extracts columns of genes from supplementary tables. Genes are given as human symbols even where the study used another organism, and not in the table's order.

Genes (635): AASS ABCA1 ABCA8 ABI3BP ABITRAM ACKR4 ACOXL ADAMTS1 ADAMTS9 ADARB1 AGAP1 AGBL3 AHI1 AKAP12 AKAP19 ALDH7A1 AMZ1 ANKH ANKHD1 ANKRD36 ANKRD36C ANKUB1 ANO6 ANXA4 AOPEP AP3S2 AP4S1 APBA1 ARF4 ARGLU1 ARHGAP32 ARHGAP44 ARHGAP6 ARHGEF18 ARL5B ARMCX4 ARMH4 ASB3 ASH2L ATF7 ATL2 ATOSA ATP1B1 ATP1B3 ATP8B1 ATXN3 ATXN7 AXL B4GALT1 BBS9 BCL2L14 BCO2 BICC1 BICD1 BLTP1 BMERB1 BNC2 BTD BTG2 C1QTNF7 C7 C9orf72 CABLES1 CACHD1 CACNA2D3 CACNB2 CALD1 CALM2 CASP9 CC2D2A CCDC170 CCDC171 CCDC200 CCDC3 CCDC47 CCDC60 CCNH CCNL1 CCSER1 CD22 CD302 CD74 CDC37 CDC40 CDH11 CDH3 CDH4 CDIN1 CDKL1 CELF2 CEMIP CENATAC CERT1 CFH CFI CHD2 CHN2 CHRM3 CIRBP CLNS1A CMYA5 CNTN4 CNTNAP2 CNTNAP5 COA1 COL12A1 COL14A1 COL18A1 COL1A1 COL1A2 COL4A3 COL4A4 COL6A1 COL6A2 COL6A3 COPG2 COX20 CPED1 CPQ CPT1A CRACD CREB3L2 CREM CRISPLD2 CRLF3 CRTC3 CSNK1G1 CSTPP1 CTNND1 CYCS CYP51A1 CYSTM1 DARS1 DCAF8 DCN DDX17 DDX24 DDX39B DENND2A DENND2B DENND5B DEPDC5 DEPTOR DGKB DIPK2A DISP1 DLC1 DLG2 DMD DNAAF9 DNAH14 DNAJC2 DNAJC9 DOCK4 DOCK5 DOCK9 DPYD DRC9 DRG1 DSCAML1 DUOX1 DYNC2I1 DYNC2LI1 EBF1 ECM2 EEF1A1 EEF1AKMT2 EFCAB13 EFHC1 EGR1 EHBP1 EHMT1 EIF1 EIF4A1 EIF4A3 ELL2 EMC3 EML5 EMX2 ENOSF1 EPHA4 EPHA6 ERC2 ERCC1 ESR2 ESYT2 EVA1C EXOSC3 EXOSC8 FAM149B1 FAM177A1 FAM227B FAM228B FANCC FBN1 FBXL13 FBXO11 FILIP1L FIP1L1 FMNL2 FN3K FNBP4 FNIP1 FNTB FOS FOSB FOXK2 FOXO3 FRMD3 FRMD4A FRY FSIP2 FUS FUT8 GALNT1 GALNT10 GALNT17 GAREM1 GARRE1 GASK1B GATA4 GATA6 GATAD1 GATM GLI3 GLIPR1L1 GLIS3 GLRX GMPR GNL3 GOLGA8B GOLM2 GPAT3 GPCPD1 GPSM2 GRK5 GTF2IRD1 GULP1 H3-3A H3-3B HADHA HERC1 HES1 HGSNAT HLA-E HLTF HMGN2 HMGXB3 HNRNPA2B1 HNRNPA3 HNRNPDL HOOK2 HSPE1 HVCN1 IARS1 ICA1L IER2 IFI16 IFNGR2 IFT80 IGFBP5 IL1RAPL1 IL3RA IL7 ILRUN INSYN2A IQCN IRF1 JAK1 JARID2 JOSD1 JUN JUNB KALRN KAZN KCNC1 KCNIP4 KCNMB2 KIAA0319L KIAA1328 KIRREL3 KLC1 KLF2 KLF3 KLF7 KLF9 KLHDC2 KLHDC8A KLHL23 KLHL28 KLRK1 KMT2E KNDC1 LAMA2 LAMB1 LARS1 LDB2 LDLRAD4 LIMA1 LMNA LRCH3 LRRC8C LRRC8D LRRTM3 LSAMP LUC7L2 LUC7L3 LYRM2 MACROH2A2 MAK MAMLD1 MAP2 MAPK10 MARCHF1 MARCHF6 MARCHF7 MAST4 MATN2 MATR3 MAX MCL1 MCM9 MEIS1 MFSD6 MGMT MGP MIDEAS MOB3B MRPS25 MRPS28 MRTFA MRTFB MSH2 MSH6 MTAP MTCP1 MTERF4 MTG1 MTUS1 MYCBP2 MYLK MYO1D MYO1F NAALADL2 NAF1 NALF1 NAMPT NAV3 NCALD NCKAP5 NCOR2 NDEL1 NEDD9 NEGR1 NEK11 NELFA NFATC2 NFE2L2 NFIA NID1 NKAIN2 NLGN1 NLGN4X NPAS3 NPHP3 NR1H4 NR3C2 NR4A1 NR4A2 NR4A3 NRCAM NRP1 NSRP1 NSUN6 NUBP1 NUDT3 OMG P4HA3 PABIR3 PALM2AKAP2 PALS1 PALS2 PBX3 PCDH11X PCSK5 PDE10A PDE5A PDGFRA PDLIM3 PDZD2 PEG3 PER1 PER3 PHACTR4 PITPNC1 PLA2G12A PLA2G6 PLA2R1 PLAAT3 PLCL2 PLEKHG1 PLEKHH2 PLSCR1 PLXNA2 PNN POLR1C POM121 PPP1CB PPP1R10 PPP2CA PPP3R1 PRKG1 PRKN PRMT9 PROCR PRPF18 PSMG4 PTMA PTPRD PTPRJ PTRH2 PWWP3A PWWP3B R3HDM2 RAB11A RABGEF1 RAD23B RAD50 RAD51B RANBP2 RAPGEF6 RAPH1 RASA1 RASGRF2 RBFOX1 RBFOX2 RBM27 RBM4 RBMS3 RBMX RERE RESF1 REV3L RFLNA RGS6 RHOXF1 RIGI RIMKLB RIN2 RIPK1 RNF111 RNF150 RNF169 RNF180 RNF213 RNF32 RNPC3 ROBO2 ROR2 RORA RPA3 RPRD2 RUNX1T1 RYR2 SANBR SARNP SCML1 SCN7A SDC2 SEC13 SECISBP2 SEPTIN10 SEPTIN11 SEPTIN2 SEPTIN7 SERINC5 SERPINE1 SETBP1 SFRP4 SGCZ SGK1 SH3BP5 SH3D19 SH3RF1 SHISA6 SHOC1 SIGLEC11 SIPA1L2 SKIC3 SLC25A12 SLC25A45 SLC2A3 SLC35D4 SLC60A2 SLC71A1 SLC7A2 SLC8B1 SLCO3A1 SLF2 SMAD4 SMCHD1 SMG6 SNED1 SNRK SNX29 SOD2 SORL1 SOX6 SPAG9 SPARCL1 SPATA13 SPATA6 SPC25 SPDYE3 SPECC1L SPG7 SPIDR SRGAP3 SRPX2 SRRM2 SRSF1 SRSF10 SRSF11 SRSF5 SRSF7 SSBP2 SSBP3 ST3GAL3 STAG1 STARD9 STAT1 STK17A STK33 STRADB STX16 STXBP5L SULF2 SUN1 SUSD4 SUSD6 SV2C SVIL SYAP1 SYNE1 SYNPO2 SYT1 SYT2 SYTL4 TACR1 TAFA2 TAFA5 TASOR TASOR2 TCEA3 TCF25 TCHP TENM4 TET1 TEX14 TFRC TGFB1 TGIF2 TIA1 TIMP2 TIPARP TMEM14B TMEM184C TMLHE TNRC6C TNS1 TNXB TPM1 TPM4 TRIM5 TRMT11 TRPS1 TSBP1 TSPAN5 TSPYL2 TTC19 TTC8 TTLL3 TTN TVP23C TYW1 UAP1 UBE2A UBE2W UQCC5 URGCP USP11 USP36 USP37 UTRN VAT1L VIT WASF3 WDR12 WDR45B WIPF3 WSB1 WT1 XAF1 XRCC6 XRRA1 YBX3 YWHAZ ZBTB35 ZC2HC1C ZC3H12B ZC3H14 ZDBF2 ZFAND5 ZFPM2 ZHX2 ZNF10 ZNF141 ZNF280D ZNF331 ZNF37A ZNF410 ZNF420 ZNF483 ZNF493 ZNF506 ZNF544 ZNF565 ZNF626 ZNF66 ZNF704 ZNF737 ZNF814 ZPBP ZRANB2 ZZZ3
Column: ACEL-25-e70288-s001.xlsx-Young_vs_Prepub_down_DEG-GC_ACOXL

Genes (574): ABCC9 ABI3BP ACSBG1 ADAM19 ADAM28 ADAM7 ADAMTS17 ADAMTS18 ADAMTS19 ADAMTS5 ADAMTSL1 ADARB2 ADCY7 ADCY8 ADGRL3 AFF3 AGAP1 AGBL1 AGMO AKAP12 AKR1C3 AKR1C4 AKR1D1 AKT3 ALPK2 ANKH ANKHD1 ANKS1B ANO3 ANO4 AOAH AOPEP APBA1 ARHGAP15 ARHGAP29 ARHGAP44 ARHGAP8 ARHGEF18 ASAP2 ASB3 ASIC2 ASXL3 ATF7 ATG7 ATOSA ATP10B ATP1B1 ATP1B3 ATP2C2 ATP5MJ ATP8B4 ATXN7 B3GALT1 BBS9 BICC1 BLTP1 BLTP3B BMAL1 BMERB1 BNC2 BTD C10orf90 C3orf70 CA10 CABLES1 CACNA1A CACNA1C CACNA1E CACNA2D3 CADPS CALD1 CALM2 CALN1 CAPN12 CAV2 CCDC170 CCDC3 CCL21 CD36 CDH13 CDH18 CDH20 CDH3 CDH4 CDIN1 CDON CECR2 CELF2 CELSR1 CEP43 CERT1 CFTR CHN2 CHODL CHRM2 CIMIP6 CLIP4 CLN5 CNBD1 CNTN4 CNTN5 CNTNAP2 CNTNAP4 COBL COL12A1 COL18A1 COL1A1 COL5A1 COL6A3 COL6A6 COLEC12 COX16 CPEB1 CPED1 CRAMP1 CREB5 CRIM1 CSMD1 CSMD2 CSNK1G1 CSTPP1 CTNNA2 CTTNBP2 CYFIP2 CYP51A1 DARS1 DCC DCDC2 DCDC2C DDX4 DENND2B DENND5B DGKB DIP2C DIPK1A DISP1 DLC1 DLEU7 DLG2 DLGAP2 DLGAP5 DMD DNAAF9 DNAH11 DNAH12 DNAH17 DNAH3 DNAH7 DNAH9 DOCK3 DOCK4 DOK6 DOP1A DPF3 DPP6 DRC11 DSCAM DSCAML1 DYNC2H1 DYNC2I1 EBF1 EBF2 ECM2 EFCAB10 EIF4A3 ELAVL2 EMCN EML5 EML6 EMP1 ENOX1 ENTHD1 ENTREP1 ENTREP2 EPB41L3 ERG ERICH6B ESCO2 ESRP1 EXOSC3 EYA1 EYS F13A1 FAM227A FANK1 FER1L6 FGF13 FGF14 FIP1L1 FMNL3 FNIP1 FOS FOSB FRMPD4 FTCD FXYD6 GAB1 GAB2 GABRG3 GADL1 GALNT17 GALNT9 GARRE1 GASK1B GCNT2 GCSH GDPD4 GLI2 GLIS3 GLRA2 GMPR GNA14 GNAT3 GOLM2 GP6 GPLD1 GPM6A GPR158 GPR39 GPR78 GRB10 GRIA1 GRIK4 GRIN2A GRIN2B GRM5 GRM7 GRM8 GUCY1A2 H3-3A H3-3B HBG2 HDAC9 HERC5 HPSE2 HSPE1 HTR2A IFT80 IGF1 IGF2BP3 IGSF1 IL1RAPL1 IL1RAPL2 IL34 IL3RA INSYN2A IQUB IRAG2 IRF1 ITGA11 ITGA4 ITGA8 ITGB8 ITGBL1 ITPRID1 IZUMO3 JAK1 JAKMIP3 KAZN KCNH1 KCNH8 KCNIP4 KCNMB2 KCNQ3 KCNS3 KDM4A KIAA0319 KIAA1549L KIF26B KLC3 KLF2 KLHL1 KLHL29 KPNA7 LARGE1 LDB2 LDHAL6A LDLRAD4 LHFPL3 LIPC LMF1 LMOD3 LRP1B LRRC3B LRRC4C LRRTM4 LRTM1 LUC7L2 LY86 MAL2 MAOB MARCHF1 MARCHF3 MARCHF6 MARCHF7 MATR3 MBP MCL1 MCTP1 MCTP2 MEAK7 MEGF11 MEI4 MEIS1 MOB3B MROH1 MROH9 MRPS28 MRTFA MRTFB MSR1 MTAP MTUS1 MTUS2 MUSK MYO1E MYO1H MYO3B NAA11 NAALADL2 NALF1 NAV3 NCALD NCAM1 NCKAP5 NELL1 NFASC NFATC1 NFATC2 NKAIN2 NLGN1 NLGN4X NLRP12 NLRP5 NPAS3 NPHP3 NPSR1 NR2F2 NR3C2 NR4A1 NR4A2 NR4A3 NRG1 NRXN1 NRXN3 NTM NTRK2 NTRK3 NXPH1 OPCML OR2T7 OR51I2 OR9Q1 OVCH1 P2RY14 PABIR3 PACRG PADI6 PAIP2B PALM2AKAP2 PALS1 PALS2 PARD3 PARL PCDH11X PCDH15 PCSK5 PDCD5 PDE10A PDE1C PDE3A PDE8B PDE9A PDGFRA PDLIM3 PEBP4 PEG3 PER3 PFKP PHACTR3 PIK3C2G PKD1L3 PKHD1 PKNOX2 PLCL2 PLCXD3 PLD5 PLIN5 PLPPR1 PNLDC1 PNPLA7 POLR2J3 PPARGC1A PPFIA2 PPFIBP1 PPP2CA PPP2R2B PPP3R1 PREX2 PRKAG2 PRKG1 PRSS51 PTCHD1 PTH2R PTPRB PTPRF PTPRN2 PWWP3A PWWP3B RAB27B RABGEF1 RAD50 RALYL RAPGEF5 RAPGEF6 RARB RASGRF2 RBFOX1 RBFOX3 RBMS3 RBPMS REC114 RELN RESF1 RFTN1 RFTN2 RGS6 RHOXF1 RIGI RIMBP2 RNF17 RNF180 RNF212 ROBO2 ROR2 RSPO2 RUNX1T1 RYR1 RYR2 RYR3 S100Z SAMD4A SARNP SCN1A SCN7A SDK1 SEMA4D SEPTIN10 SEPTIN7 SEPTIN9 SETBP1 SGCZ SHANK2 SHISA9 SHOC1 SKIC3 SLC14A2 SLC1A1 SLC22A24 SLC22A25 SLC24A2 SLC24A3 SLC2A2 SLC30A8 SLC35F3 SLC35F4 SLC60A2 SLC8A1 SLCO1A2 SLCO1C1 SLIT3 SNTG2 SNX29 SOD2 SOHLH2 SORCS1 SORCS2 SOX5 SPARCL1 SPATA13 SPECC1 SPECC1L SPON1 SRPX2 SSBP2 ST3GAL3 STAB2 STAG1 STARD9 STAT1 STK32B STON1 STX16 STXBP5L SULT2B1 SVEP1 SVOPL SYCP2 SYCP2L SYN2 SYNPO2 SYNPR SYT1 SYT16 SYTL3 TACR3 TAFA2 TAFA4 TAFA5 TARS3 TASOR TASOR2 TBCEL TCERG1L TCF4 TCF7L1 TDRD1 TEK TENM1 TENM2 TENM4 THRB THSD4 THSD7B TJP2 TLE1 TMC5 TMEFF2 TMEM132D TMEM14B TMEM196 TMEM232 TPTE TRHDE TRIM5 TRPC6 TRPM3 TSBP1 TSHZ3 TSNAX TSPEAR TTC6 TVP23C TWIST1 TYR U2AF1 UAP1 UBE2V1 UBE2W UNC13C UNC5D UPB1 UQCC5 USP36 VAV3 VIPR2 VWC2L WT1 WWOX ZBTB46 ZC3H12B ZFAND2A ZFPM2 ZNF10 ZNF215 ZNF331 ZNF385D ZNF410 ZNF544 ZNF559 ZNF626 ZNF804B ZNF883 ZZZ3
Column: ACEL-25-e70288-s001.xlsx-Young_vs_Prepub_down_DEG-GC_CYP19A1

Genes (509): AASS ABCA10 ABCG2 ABI3BP ACAD11 ACKR4 ACSM1 ACSS3 ADAMTS1 ADAMTS16 ADAMTS9 ADGRB3 ADSS2 AFF3 AGAP1 AGBL3 AKAP12 AKAP13 AKT3 ALDH7A1 AMZ1 ANK2 ANK3 ANKHD1 ANKRD36 ANKRD36B ANKS1B ANKUB1 ANO6 AOPEP AP3S2 AP4S1 ARGLU1 ARHGAP26 ARHGAP6 ARHGEF18 ARHGEF3 ARMCX4 ARMCX5-GPRASP2 ASB3 ATF7 ATG10 ATOSA ATP1B1 ATP1B3 ATP8A1 ATP8B1 ATXN7 AUTS2 BACH2 BBS9 BCL2L14 BDH2 BICC1 BICD1 BLTP1 BMERB1 BMPR2 BRCC3 BTD BTG2 BTN3A1 C1QTNF7 C4BPB CAB39L CACHD1 CALD1 CALM2 CC2D2A CCDC171 CCDC178 CCDC18 CCNH CCNL1 CD22 CD302 CDC37 CDH11 CDH4 CDIN1 CELF2 CEMIP CENATAC CEP43 CERT1 CFAP251 CFI CHD2 CHN2 CHRM3 CHURC1 CKAP5 CLMP CMYA5 CNTN4 CNTNAP2 COL12A1 COL14A1 COL18A1 COL1A1 COL6A3 CORO2B COX20 CPQ CPVL CRACD CRAMP1 CREB3L2 CRLF3 CRPPA CSNK1G1 CSTPP1 CTNNA3 CTNND1 CYRIB CYSTM1 DAB2 DARS1 DCAF8 DCLK1 DDX39B DENND2A DENND2B DENND5B DENND6A DEPDC5 DEPTOR DIP2C DISP1 DLG2 DNAAF9 DNAH14 DOCK1 DOCK9 DOK6 DOP1A DPF3 DPH6 DPYD DRC9 DSCAML1 DYNC2I1 EEF1AKMT2 EGR1 EIF4A1 EIF4A3 ELL2 EMC3 ENOSF1 ENTREP1 ERC2 ERCC1 ESR1 ESR2 ESYT2 EVA1C EVL EXOSC3 EXOSC8 EYA4 EYS FAM227B FAM228B FAM53B FANCC FAS FBXL13 FCHSD2 FILIP1L FIP1L1 FNIP1 FNTB FOS FOSB FOXK2 FOXN3 FRMD4A FRMD4B FRY FSIP2 FUS FXYD6 FYN GAB2 GALNT17 GARRE1 GASK1B GLI3 GLIPR1L1 GLIS3 GLRX GLT8D2 GMPR GOLGA8B GOLM2 GPAT3 GPCPD1 GPSM2 GRAMD2B GTF2A1L H2AC6 H3-3B HEATR5A HFM1 HMGXB3 HNRNPA2B1 HNRNPDL HS2ST1 IARS1 ICA1L IDS IER2 IFNGR2 IFT25 IFT80 IGF1R IHO1 IL1RAPL1 IL1RAPL2 IL3RA IL7 ILRUN INSYN2A IQCN IQGAP1 IRF1 JAK1 JMJD1C JUN JUNB KAT2B KAZN KCNMB2 KIAA0319L KIAA1217 KIAA1328 KIF1B KLC1 KLF12 KLF2 KLHDC2 KLHL28 KMT2E LARS1 LEMD1 LHCGR LIMCH1 LINGO2 LMNA LRRC8C LRRC8D LRRTM3 LSAMP LUC7L2 MAK MAML3 MAP4K4 MAPK8 MARCHF1 MARCHF6 MARCHF7 MARCHF8 MATCAP1 MATR3 MBOAT1 MCL1 MEF2C MEIS1 MINDY4 MNAT1 MOB3B MRE11 MRPS22 MRPS25 MRPS28 MRTFA MRTFB MTAP MTERF4 MTG1 MYCBPAP MYO10 MYO1F MYRIP NAALADL2 NALF1 NAV3 NCALD NCKAP5 NEGR1 NFASC NFATC2 NFIB NID1 NPAS3 NPHP3 NPIPB13 NR3C2 NR4A1 NR4A2 NR4A3 NRCAM NRG2 NRP2 NTN4 NTNG1 NUDT3 PABIR3 PAK1 PALLD PALM2AKAP2 PALS2 PCDH11X PCSK5 PDE5A PDE8B PDGFRA PDZD2 PEG3 PER1 PER3 PGR PHEX PID1 PITPNC1 PITPNM2 PLA2G12A PLA2R1 PLCL2 PLCXD3 PLEKHH2 PLIN5 PLPP3 PLXNA2 POLR2J3 PPFIBP1 PPP1CB PPP1R10 PPP2R3A PPP3R1 PRDM5 PRKAG2 PRKCE PRMT9 PRPF18 PTCH1 PTPRM PWWP3A PWWP3B R3HDM2 RAB11A RABGEF1 RAD50 RAD51B RAPGEF6 RASA1 RASGRF2 RBFOX2 RBM17 RBM27 RBM4 RBMS3 RBMX RELCH RESF1 RFTN1 RFX2 RGL1 RGS22 RHD RHOXF1 RIGI RIN2 RNF169 ROR2 RORA RPA3 RPH3AL RUNX1T1 RUNX2 RYR2 SARNP SCMH1 SCN7A SDC2 SDK1 SEMA6A SEPTIN11 SEPTIN2 SEPTIN7 SEPTIN9 SERINC5 SERPINE1 SETBP1 SGCD SH3D19 SHISA6 SHOC1 SIGLEC11 SKI SKIC3 SLC24A3 SLC49A4 SLC60A2 SLC71A1 SLC8A1 SLCO3A1 SMAD4 SMG6 SNCAIP SOD2 SOX5 SPAG9 SPARCL1 SPATA13 SPATA6 SPECC1 SPECC1L SRPX2 SRSF1 SRSF5 SSBP2 SSBP3 ST3GAL3 STAG1 STAT1 STIM1 STK33 STRADB STX16 STXBP5L SVIL SYAP1 SYT1 SYTL4 TACR1 TAFA2 TASOR TASOR2 TBC1D4 TBCEL TCF25 TCF7L1 TENM3 TENM4 TFRC THUMPD1 TIA1 TIPARP TJP2 TMBIM4 TMEM14B TMEM184C TMLHE TNXB TPM4 TRIM5 TRMT11 TSBP1 TSHZ3 TSPYL2 TTC19 TTLL3 TTN TUBA1A TVP23C TYW1 UAP1 UBE2W UBXN8 UQCC5 USP36 VWC2 WDR45B WSB1 WT1 XAF1 XNDC1N XRRA1 YWHAZ ZC2HC1A ZC3H12B ZEB1 ZFPM2 ZMYM6 ZNF10 ZNF141 ZNF280D ZNF331 ZNF37A ZNF410 ZNF431 ZNF483 ZNF493 ZNF506 ZNF521 ZNF532 ZNF544 ZNF559 ZNF565 ZNF609 ZNF626 ZNF655 ZNF66 ZNF704 ZNF98 ZPBP ZRANB2 ZZZ3
Column: ACEL-25-e70288-s001.xlsx-Young_vs_Prepub_down_DEG-TC_STAR

Genes (540): AAMDC AASS ABCA10 ABCA5 ABCA6 ABCC4 ABCG2 ABI3BP ACBD6 ACSM1 ACSM3 ADCY1 ADCY4 AFF3 AGBL3 AHR ANK2 ANK3 ANKFY1 ANKHD1 ANKRD36 ANKRD36C ANKUB1 ANTXR1 ANXA1 AOPEP AP2B1 APC APOL3 ARF4 ARGLU1 ARHGAP6 ARL4A ARMCX4 ARRDC3 ASB3 ATF7 ATG10 ATOSA ATP1B1 ATP1B3 ATP8A1 ATP9B ATRNL1 ATXN7 AUTS2 B2M BACH2 BBS9 BCL2 BCL2L14 BLTP1 BMERB1 BTBD9 BTD BTG2 BTN3A1 C2CD5 C7 CALCOCO2 CALM1 CALM2 CAPN2 CAPN7 CBFA2T2 CBR4 CC2D2A CCBE1 CCDC14 CCDC66 CCDC7 CCL14 CCN2 CCND3 CCNH CCNL1 CD302 CD59 CD63 CD74 CDC37 CDC42 CDH11 CEMIP CEP192 CEP68 CEP95 CERT1 CFDP1 CFH CFI CGGBP1 CHD2 CHD9 CHN2 CIITA CIRBP CNTLN CNTNAP2 COA1 COL12A1 COL1A1 COL6A3 COMMD10 CPQ CPT1A CPVL CRLF3 CSNK1G1 CSRNP3 CSTPP1 CTDSPL CTNNA3 CTNND1 CYREN CYSTM1 DAB2 DCTN4 DDX24 DDX39B DDX5 DDX60 DECR1 DENND2B DENND5B DEPTOR DGLUCY DHX32 DIPK2B DLC1 DLG2 DMD DNAAF9 DNAH14 DNAJC9 DOCK5 DOP1A DPH6 DPYSL3 DRC9 DSCAML1 DYNC2H1 DYNC2I1 EEF1A1 EFCAB13 EGR1 EHD4 EHMT1 EIF1 EIF4A1 ELK3 EMC3 EML4 EML5 EMP1 ENOSF1 ENTREP1 EPB41L2 EPB41L5 EPC1 EPS15 EPSTI1 ERAP1 ERICH1 ERMP1 ESR1 ESYT2 ETFA EVL FAM228B FAM53B FAU FBXL13 FBXO21 FHIT FHL2 FILIP1L FIP1L1 FKBP1A FLNB FN1 FNIP1 FOS FOSB FOXK2 FRMD4A FRMD4B FRS2 FTH1 FUS GAB2 GALNT10 GALNT17 GALNT2 GARRE1 GASK1B GATA4 GATA6 GBP1 GBP2 GBP4 GLI3 GOLGA8B GOLM2 GPC6 GPCPD1 GPM6A GREB1 H3-3A H3-3B HADHA HGSNAT HIBADH HLA-A HLA-B HLA-C HLA-DMA HLA-DPA1 HLA-DPB1 HLA-DQA1 HLA-DQB1 HLA-DRA HLA-DRB1 HLA-DRB5 HLF HMGB1 HMGN2 HMGN3 HNRNPC HNRNPDL HOXD3 HS2ST1 HSDL2 ICA1 IER2 IFI27 IFI44L IFNGR2 IFT88 IGF1R ILRUN INSYN2A IQGAP1 IRF1 ITM2B ITPR1 ITPRID2 JAK1 JAK2 JUN JUNB JUND KAT6B KCNIP4 KIAA0319L KIAA0825 KIAA1328 KIFAP3 KLC1 KLF12 KLF2 KLF3 KLF9 KLHDC8A KLHL28 KLHL3 L3MBTL4 LAMA2 LAMA4 LAP3 LARS1 LGR4 LIMA1 LMCD1 LMNA LPAR6 LPGAT1 LRMDA LRRC8C LRRFIP1 LUC7L2 MACROD2 MAK MAP3K2 MAP4 MAPK8 MARCHF6 MARCHF7 MATR3 MAX MCL1 MDFIC MEIS1 MFSD6 MGMT MGP MGST2 MINK1 MLLT3 MOB3B MRPS25 MRTFA MRTFB MSH3 MTAP MTERF4 MTSS1 NAALADL2 NACA NALF1 NCALD NCKAP5 NDEL1 NDUFS4 NEBL NEK1 NFATC2 NLRC5 NPAS3 NPHP3 NPM1 NR3C1 NR3C2 NR4A1 NR4A2 NRG2 NRP2 NSRP1 NUBPL NUCLEOLIN NUDT3 ODF2L ORMDL1 OSBPL10 PALM2AKAP2 PARN PARP14 PCDH11X PCED1B PCNX4 PDCD4 PDE5A PDE9A PDGFRA PER1 PER3 PFDN5 PHACTR4 PIGC PLCL2 PLEKHH2 PLK2 PNN PPIP5K2 PPP1CB PPP1R10 PPP1R12B PPP2R3A PPP3R1 PRCP PRKN PRMT9 PRPF18 PRR5L PRSS23 PSIP1 PSMA3 PSMB9 PTMA PTS PUM3 PWWP3A PWWP3B R3HDM2 RAB11A RABGEF1 RAD50 RAD51B RANBP17 RAPGEF6 RAPH1 RASA1 RBMS3 RBMX RESF1 RFX2 RHOXF1 RIGI RIPOR2 RMDN1 RNF111 RNF13 RNF169 RNF19A RNF213 RNF38 ROBO1 ROBO2 RORA RSRP1 RUFY2 RUNDC3B SARNP SCFD2 SCLT1 SCML1 SDK1 SECISBP2 SEMA6A SENP7 SEPTIN10 SEPTIN11 SEPTIN2 SEPTIN7 SERINC5 SF1 SF3B1 SGCD SGCE SGK1 SHLD2 SHOC1 SIPA1L2 SKIC3 SLC25A12 SLC5A4 SLC60A2 SLCO2B1 SLCO3A1 SLF2 SLFN12L SMAD4 SMG6 SMIM14 SMURF1 SNCAIP SNED1 SOD2 SOX5 SP100 SP140L SPARCL1 SPATA13 SPC25 SPECC1L SPG7 SPRY3 SRPX2 SRRM1 SRRM2 SRSF10 SRSF11 SRSF5 SRSF7 SSBP2 SSBP3 ST3GAL3 STARD9 STAT1 STAT2 STK17A STX16 STXBP5L SUCLG2 SUGCT SULF2 SUMF1 SUPT3H SYN3 SYNPO2 SYT1 TACR1 TASOR TASOR2 TBC1D19 TCF25 TCHP TENM4 TFDP2 TFRC THOC1 THUMPD1 TMBIM4 TMEM131L TMEM14B TMEM184C TMLHE TNFSF10 TNRC6A TNRC6C TNXB TPM3 TRIM13 TRIM22 TRIM5 TRIQK TRMT11 TSHZ2 TSPAN7 TSPYL2 TTC19 TTC28 TTC8 TVP23C TYW1 UBE2W URI1 USP37 VIM VPS13C VRK2 VWA8 WDFY1 WDPCP WDR45B WSB1 XAF1 XRCC5 XRRA1 YBX3 YWHAZ ZC3H12B ZC3H14 ZEB2 ZFP36 ZMYND8 ZNF10 ZNF141 ZNF280D ZNF331 ZNF37A ZNF431 ZNF544 ZNF565 ZNF626 ZNF704 ZNF721 ZRANB2 ZRANB3 ZZZ3
Column: ACEL-25-e70288-s001.xlsx-Young_vs_Prepub_down_DEG-EDC_VWF

Genes (278): A2M ABCC4 ACACB ADA ADCY4 ADGRF5 AHR ALPK1 ANKHD1 ANKUB1 ANXA1 AOPEP APOL3 APOL6 ARL4A ASB3 ATF3 ATF7 ATOSA ATXN7 B2M BBS9 BCL2L14 BHLHE40 BLTP1 BMERB1 BTD BTG2 BTN3A1 BTNL9 CALM1 CALM2 CC2D2A CCDC88C CCN2 CCNL1 CD59 CD74 CDC37 CDH11 CDIN1 CDK6 CERT1 CFI CHD2 CHN2 CHRM3 CIITA CIRBP COL1A1 CSNK1G1 CSTPP1 CTNND1 CXCL12 CYREN CYYR1 DARS1 DDX18 DDX24 DDX39B DDX5 DDX60 DENND11 DEPTOR DIPK2B DLC1 DLG2 DNAAF9 DNAH14 DSCAML1 DYNC2I1 EBF1 ECSCR EEF1A1 EEF1G EGR1 EHD4 EIF1 EIF4A1 ELK3 EMP1 ENOSF1 EPSTI1 ERICH1 ESR2 ESYT2 EVA1C FAU FILIP1L FIP1L1 FKBP1A FNIP1 FOS FOSB FOXK2 FRMD4A GARRE1 GBP1 GBP4 GNA14 GOLGA8B GOLM1 H3-3A H3-3B HEG1 HLA-B HLA-C HLA-DMA HLA-DPA1 HLA-DPB1 HLA-DQA1 HLA-DQB1 HLA-DRA HLA-DRB1 HLA-DRB5 HS2ST1 IER2 IFI27 IFI44L IFIT3 IFITM1 IFNAR2 INSYN2A IRF1 ITPRID2 JAG1 JAK1 JAK2 JMJD1C JUN JUNB JUND KCNIP4 KIAA0319L KIAA1328 KLF2 KLF3 KLF4 L3MBTL4 LAP3 LEPROT LGR4 LMNA LPAR6 LRMDA LRRC8C LUC7L2 MAP4 MARCHF6 MARCHF7 MATR3 MCL1 MRPS28 MRTFA MRTFB MTREX MTSS1 MX1 MYO5C NACA NALF1 NCALD NEBL NHERF2 NKTR NLRC5 NME2 NOSTRIN NPAS3 NPDC1 NPHP3 NPM1 NR4A1 NR4A2 NUDT3 OSBPL10 OXNAD1 PALM2AKAP2 PARP14 PDE5A PER1 PER3 PFDN5 PIK3R3 PLCL2 PLK2 PLPP3 PPP1R10 PPP3R1 PRPF18 PRSS23 PSMA6 PSMB9 PTMA PTPRG RAB11A RABGEF1 RAMP2 RAPGEF6 RBMS3 RBP7 RELCH RESF1 RFTN1 RIGI RNASE1 RNF213 ROBO2 SAMD9L SAMHD1 SCFD1 SCML1 SELENOW SEPTIN11 SEPTIN2 SEPTIN7 SEPTIN9 SFMBT2 SHB SHOC1 SKIC3 SLC5A4 SLC60A2 SLC71A1 SLCO2B1 SLFN12L SNRK SOD2 SP100 SPARCL1 SPATA13 SPC25 SPECC1L SPRY3 SPTBN1 SRP14 SRSF7 ST6GALNAC3 STAT1 STAT2 STMN1 STX16 SUMO2 SYN3 SYNE1 TAMALIN TAP1 TAP2 TASOR2 TCHP THUMPD1 TIMP3 TJP2 TM4SF1 TMBIM4 TMEM14B TMLHE TMSB10 TMSB4X TNFRSF19 TNFSF10 TRIM13 TRIM22 TRIM5 TSPAN7 TTC28 UBE2W UNC5B VIM VRK2 WARS1 WDFY1 XAF1 XRRA1 YWHAZ ZFP36 ZNF331 ZZZ3
Column: ACEL-25-e70288-s001.xlsx-Young_vs_Prepub_down_DEG-EDC_CLDN5

Genes (277): A2M ABI3BP ACSM3 ADGRF5 AFF3 AHR ALDH7A1 AMZ1 ANK2 ANKDD1A ANKHD1 ANKUB1 ANXA1 AOPEP ARGLU1 ARHGAP10 ARHGEF10 ARL6IP1 ASB3 ATF7 ATOSA ATP8B1 ATRNL1 ATXN7 B2M BBS9 BCL2L14 BLTP1 BMERB1 BNC2 BTD BTG2 CALD1 CALM2 CAVIN2 CC2D2A CCBE1 CCL21 CCNH CD59 CD74 CDH11 CELF2 CEP68 CERT1 CFI CIRBP COL1A1 COL1A2 COL6A3 CREB5 CSNK1G1 CSTPP1 CTNNA3 CTNND1 CYREN CYSTM1 DAB2 DDX24 DDX39B DDX5 DENND2A DENND2B DIPK2B DISC1 DLC1 DLG2 DNAAF9 DNAH14 DOCK5 DPH6 DPYSL3 DST DYNC2H1 DYNC2I1 ECSCR EGR1 EHBP1 EIF4A1 ELAPOR2 ELK3 EMP1 ENOSF1 ENTREP1 ERCC1 ERICH1 ESR2 EXT1 FAM13A FCHSD2 FHIT FILIP1L FIP1L1 FKBP1A FN1 FNIP1 FOS FOSB FRMD4A FUS FXYD6 GARRE1 GAS7 GATA4 GCNT1 GNAT3 GOLGA8B GOLM2 GPC6 GREB1 H3-3A H3-3B HYCC1 IER2 IGF1 INKA2 INSYN2A IRF1 ITGA9 ITM2B JAK1 JMJD1C JUN JUNB JUND KALRN KCNIP4 KDR KIAA0319L KIAA1328 KIAA1671 KLC1 KLF12 KLF2 KLHL3 KLHL4 LAMA2 LARS1 LIMCH1 LMCD1 LMNA LUC7L2 MAGI2 MAK MAP4 MARCHF3 MARCHF6 MARCHF7 MATR3 MCC MCL1 MGP MRPS25 MRTFA MRTFB MSI2 MTSS1 MTUS1 NAALADL2 NALF1 NAV2 NAV3 NCALD NDEL1 NFATC2 NIBAN1 NPHP3 NR4A1 NRP2 NUDT3 OPRM1 PALD1 PALM2AKAP2 PAQR3 PBX1 PCSK5 PDE5A PDE9A PDGFRA PDLIM3 PDZRN3 PER1 PER3 PLA2R1 PLCL2 PLD1 PLEKHG1 PLPP3 PPP1R10 PPP1R15A PPP3R1 PRKAG2 PRKCA PRKN PRR5L PRSS23 PRSS48 PSMG4 PTPRG PUDP R3HDM2 RAB11A RABGEF1 RAD51B RAPGEF6 RBMS3 RESF1 REXO2 RIGI RNF169 ROBO2 RORA SARNP SCN9A SEPTIN10 SEPTIN11 SEPTIN2 SEPTIN7 SEPTIN9 SHC1 SHOC1 SKIC3 SLC25A12 SLC2A3 SLC35D4 SLC60A2 SLCO2B1 SNED1 SOD2 SOX5 SPARCL1 SPATA6 SPECC1L SPRY3 SRRM2 SRSF5 SSBP3 STAT1 STK33 STON2 STX16 SULF2 SYN3 SYNE1 SYNPO2 TACR1 TASOR TASOR2 TCF25 TENM4 TFF3 THSD4 THUMPD1 TMBIM4 TMEM14B TMLHE TMX4 TNXB TPM4 TRMT11 TSLIG3A TTC19 TTN TUBA1A TVP23C UBE2W VIM WARS1 WLS XRRA1 YBX3 YWHAZ ZEB2 ZFP36 ZNF280D ZNF331 ZZZ3
Column: ACEL-25-e70288-s001.xlsx-Young_vs_Prepub_down_DEG-EDC_TFF3

Genes (341): ABCG2 ABI3BP ACACB ADAMTS19 ADAMTSL1 ADGRA3 ADGRB3 AGAP1 AKAP13 AMZ1 ANK2 ANKHD1 ANKRD36 ANKRD36C ANKS1B ANKUB1 AOPEP ARF4 ARGLU1 ARID5A ARMCX4 ASB3 ATF3 ATF7 ATF7IP2 ATOSA ATP1B1 ATP2B4 ATP8B1 ATP8B4 ATRNL1 ATXN7 BBS9 BCL2L14 BLTP1 BMERB1 BMPR2 BOC BTD BTG1 BTG2 C1QTNF7 CACHD1 CALM2 CC2D2A CCDC3 CCN1 CCNL1 CD302 CD44 CDH11 CDK17 CDON CEMIP CERT1 CHD2 CHN2 CMSS1 CNTNAP2 COL25A1 COL4A5 COX20 CREB5 CRLF3 CSNK1G1 CSRNP3 CSTPP1 CTNND1 CYSTM1 DAAM2 DCLK1 DDX24 DDX39B DDX5 DENND2A DENND2B DEPTOR DGKG DGLUCY DIPK1A DISC1 DLG2 DNAAF9 DNAH14 DNM3 DOCK9 DOK6 DPH6 DRC8 DRC9 DSCAML1 DSE DTNA DYNC2I1 EDNRA EFCAB13 EGR1 EIF4A1 EIF4A3 EMC3 ENOSF1 ENTREP1 EPB41L2 EPHA6 ERCC1 ERMP1 ESR1 ESR2 EVL FAM227B FANCC FARP1 FBXL7 FILIP1 FILIP1L FNIP1 FOS FOSB FOXK2 FOXN3 FRMD4A FRMD4B FRY FUS GLI3 GOLGA8B GOLM2 GPCPD1 GPSM2 GRB10 GRK3 H3-3B HECTD2 HMGN3 HOOK2 HS2ST1 IER2 IFNGR2 IL1RAPL1 IL7 IQCN IQGAP1 IRAG1 IRF1 JAK1 JARID2 JUN JUNB JUND KAT6B KCNMB2 KIAA0319L KIAA1217 KLC1 KLF12 KLF2 KLHDC8A KLHL4 KLHL5 LAMA4 LDB2 LDLRAD4 LGR4 LIMA1 LIMCH1 LMCD1 LMNA LRMDA LRRTM3 LUC7L2 LUC7L3 MAK MARCHF1 MARCHF6 MARCHF7 MATR3 MCL1 METTL15 MOB3B MRPS25 MRTFA MRTFB NALF1 NAMPT NCKAP5 NEXN NFATC2 NFE2L2 NFIB NFKBIZ NIBAN1 NPAS3 NPHP3 NR3C1 NR3C2 NR4A1 NR4A2 NR4A3 NRIP1 NRP1 NTRK2 OSBPL10 PALM2AKAP2 PCED1B PCNX4 PCSK7 PDE1C PDE4D PDE7A PDGFRA PDZD2 PEG3 PER1 PER3 PGM5 PGR PKIG PLA2G6 PLCB1 PLCB4 PLCE1 PLCL2 PLPP1 PNN POLR2B PPP1R10 PPP1R12B PPP1R15A PPP3R1 PRMT9 PRSS23 PRUNE2 PSIP1 PTMA PUM3 PWWP3A PWWP3B R3HDM2 RAB11A RABGEF1 RAD50 RAPGEF6 RAPH1 RASA1 RBMS3 RESF1 RFX2 RGL1 RIGI RIN2 RNF115 RNF150 RNF169 ROBO1 ROBO2 ROR1 SARNP SAT1 SECISBP2 SEPTIN11 SEPTIN2 SEPTIN7 SGCD SGCE SHOC1 SIPA1L2 SKIC3 SLC22A3 SLC2A3 SLC60A2 SLC8A1 SMAD4 SMYD3 SNRK SOD2 SPARCL1 SPECC1L SRPX2 SRRM2 SRSF11 SRSF5 SRSF7 ST3GAL3 ST6GALNAC3 STAMBPL1 STAT1 STAT2 STAU2 STK17A STK33 STON1 STX16 SULF1 SUSD6 SVIL SYAP1 SYN3 SYNE1 SYT1 TASOR TASOR2 TBL1X TFRC THSD4 THUMPD1 TMEM14B TMEM184C TMLHE TMOD3 TPM2 TPM4 TRA2B TRERF1 TRMT11 TRPC6 TRPS1 TSPYL2 TTC19 TTN TUBA1A TVP23C UAP1 UBE2W USP36 WDR45B WT1 XKR6 XRRA1 YBX3 YWHAZ ZC3H12B ZEB1 ZFP36 ZNF10 ZNF280D ZNF331 ZNF609 ZNF618 ZNF704 ZRANB2 ZZZ3
Column: ACEL-25-e70288-s001.xlsx-Young_vs_Prepub_down_DEG-SMC_TAGLN

Genes (28): AOPEP BLTP1 CALM2 CERT1 CHN2 DENND2B DYNC2I1 FNIP1 FOS GBP1 H3-3A H3-3B KCNIP4 KCNMB2 MARCHF6 MATR3 MRTFA PWWP3B RESF1 RIGI SEPTIN10 SEPTIN7 SLC60A2 SPECC1L SRPX2 STAT1 TMEM14B ZNF410
Column: ACEL-25-e70288-s001.xlsx-Young_vs_Prepub_down_DEG-EpiC_IGFBP6

Genes (355): AASS ABCA10 ABCA6 ABCA8 ABO ACAD11 ACKR4 ACSM1 ACSM3 ADAMTS16 ADAMTS9 ADAMTSL1 ADSS2 AGAP1 AHI1 AKAP12 AMZ1 ANKHD1 ANKUB1 AOPEP AP3S2 ARHGAP6 ARHGEF18 ARL5B ARMCX4 ASB3 ATF3 ATF7 ATG10 ATOSA ATP1B1 ATP1B3 ATP8B1 ATRNL1 ATXN7 BCL2L14 BLTP1 BMERB1 BTD BTG2 C1QTNF7 C7 CACHD1 CADPS2 CALM2 CAPS2 CC2D2A CC2D2B CCBE1 CCL4 CD22 CD302 CDC42BPA CDH11 CDH4 CDIN1 CECR2 CEMIP CERT1 CHN2 CHRM3 CMSS1 CNTLN CNTNAP2 COL12A1 COL14A1 COL6A3 CREM CRISPLD2 CSNK1G1 CSRNP3 CSTPP1 CTH CTNND1 CYREN CYRIB CYSTM1 DAB2 DCAF8 DDX24 DDX39B DENND2B DEPTOR DIPK1A DLC1 DLG2 DNAAF9 DNAH14 DOCK1 DOK6 DOP1A DPF3 DPH6 DRC8 DRC9 DSCAML1 DUOX1 DYNC2I1 EGFR EGR1 EIF4A1 EIF4A3 EML5 ENOSF1 ENTREP1 EPHA6 ERC2 ERCC1 ERI2 ESR1 ESR2 ESYT2 EYA4 FAM53B FARP1 FBXL13 FBXL7 FILIP1L FIP1L1 FMNL2 FNIP1 FOS FOSB FOSL2 FOXK2 FRMD3 FRMD4B FSIP2 GAB2 GADD45B GARRE1 GASK1B GATA4 GATA6 GLI3 GLIPR1L1 GLRX GMPR GOLGA8B GOLM2 GPAT3 GREB1 GRM7 H3-3B HMGXB3 HOOK2 HSPE1 HYCC2 IER2 IFNGR2 IGF1 IL3RA IL7 INSYN2B IQCN IRF1 JMJD1C JUN JUNB KAZN KCNIP4 KCNMB2 KCTD8 KLF2 KLHDC8A LAMA2 LAMA3 LARS1 LIMCH1 LMNA LRMDA LRRTM3 LUC7L2 LYRM2 MAGI2 MAK MARCHF5 MARCHF6 MARCHF7 MARCHF8 MAST4 MATR3 MCL1 MEIS1 MEIS2 MIDEAS MOB3B MRPS25 MRTFA MRTFB MTAP MTG1 MTHFD1L MYADM NAALADL2 NALF1 NAMPT NAV2 NEBL NFASC NFIB NIBAN1 NMNAT3 NPAS3 NPHP3 NR4A1 NR4A2 NR4A3 NRP2 NUDT3 PABIR3 PALS2 PARD3 PARL PBX1 PCDH11X PDGFRA PDLIM3 PDZD2 PEG3 PER1 PHACTR3 PHF21B PLCE1 PLCXD3 PLD1 PLPP3 PLXDC2 PNPLA8 POLR2A PPFIBP1 PPP1CB PPP1R10 PPP1R9A PPP2CA PPP2R3A PPP3R1 PRDM5 PRKX PRMT9 PRPF18 PRSS23 PTK2 PTS PWWP3A PWWP3B PZP RAB11A RABGEF1 RAD50 RAPGEF6 RASGRF2 RBM27 RBMS3 RESF1 RGS22 RHOXF1 RIGI RIN2 RNF150 ROBO1 ROBO2 ROR2 SARNP SDK1 SECISBP2 SEMA3C SEPTIN11 SEPTIN2 SEPTIN6 SEPTIN7 SERPINE1 SHISA6 SHOC1 SIGLEC11 SIN3A SIN3B SIPA1L2 SKIC3 SLC16A9 SLC2A3 SLC60A2 SLC71A1 SLC7A8 SMOC2 SNED1 SOD2 SOX5 SPAG1 SPARCL1 SPATA13 SPECC1L SRPX2 ST3GAL3 STARD9 STAT1 STK33 STX16 STXBP5L SUGCT SUSD4 SVIL SYNPO2 SYT1 TAFA2 TASOR TASOR2 TCF4 TENM1 TET1 TEX14 TFRC THUMPD1 TIMP3 TIPARP TMEM14B TMEM184C TPM4 TRMT11 TRPC1 TSHZ2 TSPYL2 TTC19 TTC28 TTN TUBA1A TVP23C UAP1 UBE2W UBXN8 USP36 WDR45B WSB1 WT1 WWC2 WWTR1 XRRA1 YBX3 YWHAZ ZC3H12B ZNF10 ZNF141 ZNF248 ZNF331 ZNF37A ZNF410 ZNF506 ZNF521 ZNF544 ZNF565 ZNF626 ZNF704 ZNF737 ZNF98 ZZZ3
Column: ACEL-25-e70288-s001.xlsx-Young_vs_Prepub_down_DEG-T_CD2

Genes (667): AASS ABCA10 ABCA5 ABCA6 ABCA8 ABCA9 ABCG2 ABI3BP ABLIM1 ABO ACSM1 ACSM3 ACSS3 ADAM12 ADAMTS1 ADAMTS12 ADAMTS16 ADAMTS9 ADAMTSL1 ADGRB3 ADGRL2 ADSS2 AFDN AGAP1 AGBL3 AHI1 AHR AKAP12 AKAP19 AKT3 ALDH7A1 ALMS1 AMZ1 ANK2 ANK3 ANKHD1 ANKRD28 ANKRD6 ANKUB1 ANTXR1 AOPEP AP4S1 APBB2 AR ARF4 ARHGAP32 ARHGAP42 ARHGEF12 ARHGEF18 ARHGEF28 ARHGEF3 ARMCX4 ASAP2 ASB3 ASXL3 ATF7 ATL2 ATOSA ATP1B1 ATP1B3 ATP8A1 ATP8B1 ATRNL1 ATXN7 AUTS2 BACH2 BBS9 BCL2 BCL2L14 BICC1 BICD1 BLTP1 BLTP3B BMERB1 BMP6 BMPR1A BMPR1B BNC2 BOC BTD C1QTNF7 C7 CACHD1 CACNA2D1 CACNB2 CADPS2 CALCRL CALD1 CALM2 CC2D2A CC2D2B CCBE1 CCDC178 CCDC200 CCDC3 CD22 CD302 CDH11 CDH23 CDH4 CDKL1 CDON CECR2 CEMIP CENATAC CEP112 CEP126 CEP164 CERT1 CFH CHD2 CHL1 CHN2 CHRM3 CLMP CLSTN2 CMSS1 CMYA5 CNIH3 CNKSR3 CNTN1 CNTNAP2 COL12A1 COL14A1 COL18A1 COL1A1 COL1A2 COL4A2 COL5A1 COL5A2 COL6A1 COL6A2 COL6A3 CREB3L2 CRIM1 CRISPLD2 CSNK1G1 CSRNP3 CSTPP1 CTBP2 CTNNA3 CTNND1 CTTN CYBB CYP51A1 CYREN CYRIA CYRIB DAB2 DCAF8 DDX24 DDX39B DENND2A DENND2B DENND5B DEPTOR DIPK2A DISP1 DLC1 DLG2 DMD DNAAF9 DNAH14 DNM3 DOCK1 DOCK5 DOCK9 DOK6 DOP1A DPF3 DPYSL3 DRC8 DRC9 DSCAML1 DSE DYNC2H1 DYNC2I1 EBF1 ECE1 ECHDC2 ECM2 EDNRA EEIG2 EFCAB13 EFNA5 EGFR EGR1 EHBP1 EIF4A1 EIF4A3 EMC3 EML5 ENAH ENOSF1 ENOX1 ENTREP1 EPB41L5 EPHA6 ERC2 ERCC1 ERI2 ERMP1 ERRFI1 ESR2 ESYT2 EXOSC8 EXT1 EYA4 EYS FAM133B FAM193A FAM228B FAM53B FBN1 FBXL13 FBXL2 FBXL7 FBXO21 FERMT2 FHL2 FHOD3 FILIP1L FIP1L1 FLNB FLRT2 FNIP1 FOS FOSB FOXK2 FOXO1 FRMD3 FRY FSIP2 FUS FYN GALNT10 GALNT17 GAREM1 GARRE1 GASK1B GATA4 GATA6 GHR GLI2 GLI3 GLIPR1L1 GLIS3 GMPR GNA12 GNA14 GOLGA8B GOLM2 GPAT3 GPC6 GPSM2 GRB10 GREB1 GREB1L GSE1 GULP1 H3-3A H3-3B HEATR5A HLA-DPB1 HLA-DQA1 HOMER1 HOOK2 HS3ST1 HSDL2 IDS IER2 IFNAR2 IGF1R IL1RAPL1 IL3RA IL7 ILRUN INSYN2A INSYN2B IPO11 IQCN IRF1 ITPR1 JAK1 JAM3 JMJD1C JMY JUN JUNB KALRN KAT6B KAZN KCND2 KCNIP4 KCNMB2 KCNT2 KCTD8 KIAA1217 KIAA1328 KIAA1671 KIAA1958 KLF12 KLF2 KLF3 KLF4 KLHDC8A KLHL13 KLHL23 KNOP1 LAMA2 LAMA3 LAMA4 LAMC1 LARGE1 LARS1 LGR4 LHFPL6 LIFR LIMA1 LMNA LONRF1 LOXL2 LRP6 LRRC8C LRRTM3 LSAMP LTBP1 LUC7L2 LYRM2 MACROD2 MACROH2A1 MAGI1 MAGI2 MAK MAMLD1 MAOB MAP4 MAPK10 MARCHF1 MARCHF5 MARCHF6 MARCHF7 MAST4 MATN2 MATR3 MCC MCL1 ME3 MEIS1 MEIS2 MICAL3 MIDEAS MIPOL1 MLLT3 MNAT1 MORF4L2 MPDZ MRC2 MRPS22 MRTFA MRTFB MS4A7 MSH6 MSI2 MTA3 MTAP MTCP1 MTG1 MTHFD1L MTUS1 MYH10 MYO10 MYO1B MYO1D MYRIP NAALADL2 NALF1 NAV3 NCALD NCAM1 NCKAP1 NCKAP5 NEGR1 NEK1 NEO1 NFASC NFATC2 NFIB NFIX NFKBIZ NID1 NINL NLGN1 NLGN4X NMNAT3 NPHP3 NR2F2 NR3C2 NR4A1 NR4A2 NR4A3 NRK NUDT3 NXN OMG PABIR3 PAK1 PALLD PALM2AKAP2 PALS1 PALS2 PAM PARD3 PARD3B PARVA PAWR PBX1 PCDH11X PCNX2 PCSK5 PDCD4 PDE5A PDGFD PDGFRA PDGFRB PDLIM3 PDZD2 PDZRN3 PDZRN4 PEG3 PER1 PGR PITPNC1 PITPNM2 PKNOX2 PKP4 PLA2G6 PLA2R1 PLCB1 PLCE1 PLCL1 PLCXD3 PLEKHA5 PLEKHG1 PLEKHH2 PLPP1 PLSCR4 POLR2J3 PPFIBP1 PPP1CB PPP1R10 PPP1R12B PPP1R13B PPP1R9A PPP2CA PPP2R3A PPP3R1 PRDM5 PRICKLE2 PRKD1 PRKG1 PRMT9 PRPF18 PRR5L PRSS23 PRSS48 PTCH1 PTCH2 PTK2 PTPN13 PTPN14 PTPN21 PTPN4 PTPRD PTPRG PTPRK PTPRS PWWP3A PWWP3B PXDN RAB11A RABGEF1 RAD50 RAD51B RAD54L2 RAPGEF6 RASA1 RASGRF2 RBFOX1 RBFOX2 RBM27 RBM4 RBMS3 RBMX RBPMS RELCH RESF1 RFX2 RGS22 RHD RHOXF1 RIGI RIN2 RNASET2 ROBO1 ROBO2 ROR2 RORA RPA3 RUFY3 RYR2 SARNP SCD5 SCMH1 SCN7A SDK1 SECISBP2 SEMA6A SEPTIN11 SEPTIN2 SEPTIN7 SEPTIN9 SERPINE1 SERPINE2 SETBP1 SGCD SGCE SGCZ SGK1 SH3D19 SHISA6 SHOC1 SIK2 SIMC1 SIPA1L2 SKIC3 SLC16A9 SLC25A12 SLC35D1 SLC49A4 SLC60A2 SLC6A6 SLC71A1 SLC7A2 SMAD3 SMARCA1 SMG6 SMOC2 SNCAIP SNED1 SOBP SOD2 SORBS2 SORCS2 SOX4 SOX5 SPARCL1 SPATA13 SPECC1L SPTBN1 SRPX2 SSBP3 ST3GAL3 ST3GAL4 STARD9 STAT1 STK17A STK33 STK39 STX16 STXBP5L SUGCT SULF2 SUSD4 SVIL SYNE1 SYNE2 SYNPO2 SYT1 SYTL4 TACR1 TAFA2 TANC1 TASOR TASOR2 TBC1D32 TCF25 TCF7L1 TEAD1 TENM4 TET1 TEX14 TFDP2 THUMPD1 TIA1 TJP1 TLE1 TMBIM4 TMEM14B TMEM184C TMTC1 TNRC6C TNXB TPM4 TPST1 TRERF1 TRHDE TRMT11 TRPC1 TRPC6 TSBP1 TSHZ2 TSPAN5 TSPAN9 TSPYL2 TTC19 TTC28 TTC8 TTLL3 TUBA1A TUSC3 TVP23C TYW1B UAP1 UBE2W UBR4 UBXN8 VGLL4 VSTM4 WDR45B WT1 WWTR1 XRRA1 YAP1 YBX3 YES1 ZBTB46 ZC3H12B ZDBF2 ZEB1 ZFPM2 ZFYVE9 ZHX3 ZNF10 ZNF141 ZNF280D ZNF331 ZNF37A ZNF410 ZNF431 ZNF462 ZNF493 ZNF506 ZNF521 ZNF544 ZNF565 ZNF618 ZNF626 ZNF655 ZNF66 ZNF704 ZNF98 ZNRF1 ZNRF3 ZRANB2 ZSWIM5 ZZZ3
Column: ACEL-25-e70288-s001.xlsx-Young_vs_Prepub_down_DEG-Mac_CD163

Genes (87): ACAD11 AFF3 ANKHD1 AOPEP AP3S2 ARHGAP11B ASB3 ATOSA BLTP1 BMERB1 CACHD1 CALM2 CDIN1 CEP43 CERT1 CHN2 CSTPP1 DDX39B DENND2B DLG2 DNAAF9 DYNC2I1 DYNLT2B EEF1AKMT2 FIP1L1 FNIP1 FOS FOSB GASK1B GOLM2 GREB1 H3-3B IFT80 IHO1 INSYN2A IRF1 KCNIP4 KCNMB2 LUC7L2 MACROH2A1 MARCHF6 MARCHF7 MATCAP1 MATR3 MRTFA MRTFB MSH5 MTG1 MTSS2 NALF1 NPAS3 NPHP3 PABIR3 PALM2AKAP2 PALS2 PDGFRA PEG3 POLR2J3 PPP3R1 PWWP3A RABGEF1 RAD50 RAPGEF6 RBMS3 RESF1 RIN2 SANBR SARNP SEPTIN11 SEPTIN2 SEPTIN7 SEPTIN9 SHOC1 SKIC3 SLC60A2 SPATA13 SPECC1L ST3GAL3 STX16 TAFA2 TASOR TASOR2 TMEM14B ZC3H12B ZNF10 ZNF410 ZZZ3
Column: ACEL-25-e70288-s001.xlsx-Young_vs_Prepub_down_DEG-Cycling_MKI67

Paper: PMC12740089 (part 3 of 10)
